Paper: PMC7253007
Gene lists read by software from the paper's tables and supplementary files (Rummagene). Names were converted to human gene symbols, whatever the organism studied; row order is not kept.

Column: jitc-2019-000204supp002.xlsx-Table_S0-Unnamed_3
Genes (89): CXCL12 LGALS9 IL33 IL1A CCL23 CX3CL1 IL21 PDCD1 TNFSF14 FGF2 CD40LG CXCL10 CCL3 PTN CSF1 TEK CD4 NCR1 CD5 CA9 KLRD1 TNFRSF4 GZMB IL10 DCN NOS3 VEGFA ARG1 TNFRSF12A CXCL1 IL5 CCL4 FASLG ANGPT2 LAMP3 PDGFB TNFSF12 CD28 CD8A GZMH IL6 VEGFC ADGRG1 MMP7 PGF HGF CCL20 CCL7 IL2 HMOX1 GZMA CD40 IL7 IL13 CD70 TNFRSF9 EGF LGALS1 CCL19 CCL17 CCL13 IFNG ANGPT1 IL4 TNF IFNB1 ICOSLG CXCL13 CCL2 PDCD1LG2 TGFB1 CD27 TNFRSF21 CXCL9 MMP12 CRTAM CXCL11 CCL8 KDR CXCL8 CD83 IL12RB1 IL18 CD274 CXCL5 ADA CD244 TNFSF10 CASP8

Column: jitc-2019-000204supp002.xlsx-Table_S2-Unnamed_1
Genes (76): TALDO1 NPC2 ITGAL SIAE DSC3 PRG2 PLS1 TUBB1 SFTPA2 IL33R PTMA GP6 INHBE CGREF1 FGFBP2 GOLM2 PTPRK FDPS CMBL GALNT7 GSS PDCD1 VCAM1 POSTN SCUBE2 CDH17 F8 CST6 ADA2 IGFALS VMO1 CHIT1 ACTR3 ADGRE5 FGL2 PCOLCE COLEC10 LAMA5 FSTL3 PIGR IL6R RCSD1 EPB41L3 SUMO2 WARS1 HPN GANAB LILRA3 ICOSLG NPL PON1 SDC1 AHNAK ENDOD1 SERPINA4 FBLN2 VEGFD CTSS PROS1 CTSZ CSF1R GOLM1 NQO2 PSAP LCP1 BCHE PEBP1 KLKB1 C4BPA C1S MARCKS C4BPB GUCA2A LILRA5 CSF1 SIRPB1

Column: jitc-2019-000204supp002.xlsx-Table_S3-Unnamed_1
Genes (22): CD5 IL10 GZMA LGALS9 CRTAM PDCD1 CD27 CCL4 CXCL9 KLRD1 CD70 LAMP3 TNFRSF9 CCL19 CCL3 NCR1 IL12RB1 CD83 TNFRSF4 CD28 CD274 CXCL8

Column: jitc-2019-000204supp002.xlsx-Table_S4-Unnamed_1
Genes (82): CSF1 RGMA THBS2 PCOLCE ENDOD1 GM2A SELENOP QSOX1 GALNT7 DSC3 FGL2 CFH HP PPP1R9B PLS3 IGF2 WARS1 PRG2 SPARC ITGB6 GOLM2 CLEC3B ITGB2 SIAE ANG TUBB1 PRG3 ADAMTS13 ITGA7 LBP HRG CMBL PON1 CRTAC1 TALDO1 LRG1 KRT82 QSOX2 GOLM1 C1S PGLYRP2 CRP GUCA2A AHNAK FDPS CFHR1 IL6R ITGAL CLSTN1 FGL1 CR2 CALU PRAP1 CP C2 FTH1 KLKB1 ACTR3 FGFBP2 SDC1 GNPDA1 CNTN4 C9 A1BG CRISP3 HSP90B1 IGFBP5 ICOSLG PIGR GANAB CNTN3 VTN CRYZ LAMA2 CAMP APOH PDCD1 FAM20C DLD CTSZ ITIH2 SERPINA3

Column: jitc-2019-000204supp002.xlsx-Table_S5-Unnamed_1
Genes (27): LCN2 FTH1 CCN2 ANGPTL6 IL6R CTSS C1QA CHI3L1 GALNT6 SLPI COLEC11 FOLR2 PSMB1 MXRA5 VMO1 SPARCL1 LDHB MYH7 SSC5D GBA1 SCUBE2 C4BPB C1QC DSC3 C1QB CFP ANXA2

Column: jitc-2019-000204supp002.xlsx-Table_S6-Unnamed_1
Genes (30): PRG4 LGALS3BP CCN2 LSR SPARCL1 NUCB1 SSC5D GALNT6 MYH7 TPP1 PGLYRP2 FCGR3A C1QA CFP LDHB FTH1 AHSP LECT2 VTN MXRA5 PRAP1 PLS3 C1QB DSC3 RGMA ANGPTL6 LAMA2 B4GALT1 PSMB8 C1QC

Column: jitc-2019-000204supp002.xlsx-Table_S7-Unnamed_1
Genes (34): CXCL9 IL12RB1 CD70 NCR1 CXCL10 VEGFA CCL4 CD8A TNFRSF9 PDCD1 IL6 LGALS9 TEK GZMA CD28 CRTAM CD4 CCL3 LAMP3 CD5 TGFB1 KDR ADA GZMH CSF1 TNFRSF4 CCL19 CD27 CD83 TNFSF14 IL18 KLRD1 IL10 CD274

Column: jitc-2019-000204supp002.xlsx-Table_S8-Unnamed_1
Genes (109): PSMB5 APP SCGB1A1 COLEC11 LMAN2 KLKB1 GM2A NPPA SERPINA3 PRAP1 DAG1 MASP1 ITGA5 MYH7 HEXB CHGA YWHAB PSMB6 CBLN4 LEPR CTSZ ADAMTS13 SECTM1 CFI PEBP4 SERPINA4 CDH19 HEXA GSTP1 PTPRS CDH2 LILRA5 F8 GOT1 CRELD1 C8B PSAT1 MGAT1 CDHR2 PRKCSH LTA4H B4GALT1 CILP2 DCBLD1 WARS1 TPP1 ENDOD1 HSP90AA1 TNFRSF21 DBI PRG4 ICAM1 MYOM3 CRP CFD VSIG4 CBR1 MAN2A2 UBA1 HMCN2 IGFBP4 TIMP1 TBCA PSAP C9 DDT CLEC3B NIF3L1 MB IGFBP3 RNASET2 CSTB GALNT10 TNFRSF1A F9 COL18A1 LDHB NQO2 PSMB7 ITIH3 SIRPB1 IGFBP5 FABP3 LRRN1 PSMA5 RNASE1 CAT PTGDS CRIP1 SAA2 LRG1 CETP IL6ST CTSD MMRN1 FCN2 GLIPR2 PRNP ADGRG6 CST3 FCGRT IL1RAP SELENOP PLS3 CALR B2M PCSK9 VMO1 CPB1

Column: jitc-2019-000204supp002.xlsx-Table_S9-Unnamed_1
Genes (62): PDCD1LG2 AMY2A ALPL ECM1 DAG1 CTSS CHGA CFH FABP3 CNTN3 CRIP1 CPQ KRT6B GRN FCN2 PRAP1 MAN2A2 CALR C7 ADH1B C8B MANBA DBI GALNS FCGRT VSIG4 PTPRF HSPA5 COL18A1 HGFAC SSC5D PLXDC1 CLEC3B SFTPA2 ITIH4 TPP1 SIRPB1 APMAP CST6 PON3 APOC3 SHISA5 PCSK9 HABP2 APOM ANGPTL3 CTSZ APOD FLG CORO1A GSN H6PD SAA1 ADAMTS13 CBLN4 P4HB NQO2 CFHR5 PI16 GSTP1 MASP1 ITIH2

Column: jitc-2019-000204supp002.xlsx-Table_S10-Unnamed_1
Genes (11): CCL3 TNFSF14 CCL2 HGF IL6 ANGPT2 LGALS1 VEGFA CSF1 CCL4 IL10

Column: jitc-2019-000204supp002.xlsx-Table_S11-Unnamed_1
Genes (15): IL10 CCL3 CX3CL1 TGFB1 GZMB EGF CD40 ANGPT1 CCL19 CCL2 CCL4 IL7 ICOSLG ADA CD274

Column: jitc-2019-000204supp002.xlsx-Table_S12-Unnamed_1
Genes (44): CCL15 PCSK9 TKT C1QC ALDOC HABP2 PDCD1 CR1 PSMA1 ST6GAL1 ALDOA PSMB2 CPN1 EPHA4 AHNAK CRELD1 FSHB PSMA2 HSPA1B CFI THSD1 LDHB SEMA3F CFHR2 CCDC80 CTSS PRAP1 LIPG BLMH SLPI LECT2 LDHA PSMA5 TPP1 DSC3 TPSAB1 CFP FLG PSMB1 DNAJC3 EXT1 LAMA2 ADH1B C7

Column: jitc-2019-000204supp004.xlsx-4_Protein_identifiers-Short_Name
Genes (71): FGF2 GZMH ADGRG1 IFNB1 CSF1 CD40 TNFSF14 IL12RB1 IL5 DCN ADA CD40LG CXCL10 TNFSF12 IFNG TNF PDCD1LG2 CX3CL1 CD5 CCL20 CA9 CCL4 CCL19 IL10 LAMP3 IL18 CCL2 CD83 CD4 PTN CRTAM ICOSLG PDCD1 HGF TNFSF10 CCL7 EGF IL4 CCL23 TNFRSF21 CD274 MMP12 TNFRSF9 CXCL11 CD70 HMOX1 GZMA CD27 CD28 TNFRSF4 GZMB CD8A TEK NCR1 CCL8 CCL13 KLRD1 CD244 NOS3 IL13 CCL17 IL6 CXCL9 CXCL5 IL7 CXCL13 TNFRSF12A IL2 ANGPT1 CXCL1 MMP7
